Gene lists read by software from the paper's tables and supplementary files (Rummagene). Names were converted to human gene symbols, whatever the organism studied; row order is not kept.

Genes (11): AR, BAX, EGFR, FOXA1, HIF1A, HPRT1, IPO8, SLC2A1, SNAI2, STAT3, TWIST1
Column: PRP2-13-e70173.nxml-TABLE_1-Gene_symbol

Paper: PMC12424059
